Paper: PMC5685434
Source: Rummagene, which extracts columns of genes from supplementary tables. Genes are given as human symbols even where the study used another organism, and not in the table's order.

Column: bt-25-641.nxml--Gene
Caption: for the target gene. The primers used in the PCR reaction are shown in **Table 1**  Primers used in RT-PCR reactionsiNOSTNF-αIL-6IL-1βCOX-2IL-10MMP8PPAR-γGAPDH
Genes (5): GAPDH IL10 IL6 MMP8 PTGS2
